Paper: PMC11032554
Source: Rummagene, which extracts columns of genes from supplementary tables. Genes are given as human symbols even where the study used another organism, and not in the table's order.

Column: ALZ-20-2906.nxml-TABLE_2-Gene
Genes (5): APOE, BIN1, GBA1, GRN, TMEM106B

Column: ALZ-20-2906.nxml-TABLE_3-Gene
Genes (8): ARHGEF28, C1orf185, GRIN2B, KAZN, TNFRSF21, TTLL5, UNC13C, ZNF281

Column: ALZ-20-2906-s002.pdf-5-Unnamed_2
Genes (16): APOE, ARHGEF28, BIN1, BMS1, C1orf185, GBA1, GRIN2B, GRN, KAZN, SDHAF1, TMEM106B, TMEM68, TNFRSF21, TTLL5, UNC13C, ZNF281

Column: ALZ-20-2906-s002.pdf-9-Gene
Genes (14): ADGRL2, ARHGEF28, CD9, CLIP3, DDX18, KAZN, KLHL29, MGAT4C, MSANTD1, PARN, SDHAF1, TMEM106B, TMEM68, UNC13C

Column: ALZ-20-2906-s002.pdf-10-Gene
Genes (15): APOE, ASNS, BMS1, C1orf185, FBN1, GRIN2B, LCN15, LRRC7, NECTIN2, PARP8, PTPRD, SPINK2, TOMM40, TTLL5, ZNF281

Column: ALZ-20-2906-s002.pdf-11-Gene
Genes (13): ADAP1, EPHB4, FLT3, HS3ST1, NBAS, PABPC4L, PLCG2, PLLP, RERGL, SH3GL2, SLC12A9, SLC5A8, TNFRSF21

Column: ALZ-20-2906-s002.pdf-12-Unnamed_4
Genes (5): ADGRL2, LYN, MSANTD1, TMEM106B, TMEM68

Column: ALZ-20-2906-s002.pdf-13-Unnamed_4
Genes (10): CLIP3, LYN, NPIPA1, NPIPA5, SDHAF1, TBCB, TGS1, THAP8, TMEM68, WDR62

Column: ALZ-20-2906-s002.pdf-18-Unnamed_4
Genes (13): ADAP1, COX19, EPHB4, EPO, GNB2, MEPCE, PILRB, PVRIG, SDR42E1, STAG3, TFR2, TRIP6, UFSP1
